Source: Rummagene, which extracts columns of genes from supplementary tables. Genes are given as human symbols even where the study used another organism, and not in the table's order.

Genes (318): ABAT ABCD3 ACTG1 ACTR2 ADAR ADCY2 AGAP1 AGO2 AGRN AGTRAP AHCY AHI1 ANKFY1 ANXA6 APMAP APOL2 APOL6 ARB2A ARL1 ARL3 ARL6IP4 ARMCX1 ATP5IF1 ATP5MC2 ATP6V1A ATP9A ATRN ATRNL1 ATXN2 B2M BAHD1 BAZ2B BLTP2 BRD4 BST2 BTN3A2 C1QL1 C4orf33 CACNA2D1 CADPS CALM3 CAMK2N1 CASTOR2 CBX6 CCNB1IP1 CD63 CD68 CD74 CDK16 CEACAM1 CEBPZOS CERK CIRBP CLN3 CMPK2 CMTM4 CNP COA8 CPE CRIP2 CSNK2A2 CUL3 CYB5D2 DCX DDX60 DDX60L DLG1 DNPEP DPH5 DPYSL2 DSTN DTX3L ECE1 EDIL3 EEF1A2 EEF1B2 EEF1G EEF2 EIF1 EIF1B EIF2AK2 EIF3A EIF3F EIF3H EIF3L EIF4A2 EIF4B ELL2 EPSTI1 EYS FARP1 FASN FBXO6 FLYWCH2 GABRB3 GINM1 GNAQ GNG10 GOLGA7 GPAT4 GPC6 GPR37 GRINA GRN GSK3A GTPBP1 GYG2 H1-0 H2BC21 H3-3A HDGFL3 HELZ2 HERC5 HERC6 HEXA HNRNPUL1 HSPA8 HSPD1 HUWE1 IFI16 IFI27 IFI30 IFI35 IFI44 IFI44L IFI6 IFIH1 IFIT1 IFIT2 IFIT3 IFIT5 IFITM3 IMMT IRAK1 IREB2 IRF7 IRF9 ISG15 ISG20 ITM2B ITM2C KCNMA1 KIF12 KIF5C KLHL2 LAP3 LGALS3BP LGMN LMBRD1 LONRF2 LRP11 LRPPRC LY6E MAGED1 MAP1B MAP2 MAP2K2 MAPK3 MARCKSL1 MAX MDK MGST3 MIF MOV10 MT-CYB MT-ND3 MT-ND4 MTURN MX1 MX2 MYD88 MYDGF MYL6B NAPA NAV1 NBEA NDUFAB1 NDUFAF8 NDUFB5 NDUFC2 NLRC5 NOP53 NRCAM NRXN1 NSA2 NT5C3A NT5DC2 OAS1 OAS3 OAZ1 ODC1 OGFR OPTN PAN3 PAPSS2 PARK7 PARP10 PARP12 PARP14 PARP9 PBX1 PCMTD1 PERP PFDN5 PHF11 PHF3 PHPT1 PJA2 PLA1A PLAAT4 PLSCR1 PLXND1 PML PNPT1 PNRC1 PPIB PPM1K PPP1R9B PRAF2 PRKD2 PROX1 PSMB8 PSME1 PTPRF PTPRN2 PTPRS QARS1 RAB13 RAB22A RAB3B RAB4A RABGGTB RACK1 RADX RBCK1 RELCH RFX3 RGS4 RIGI RNF11 RNF213 RSAD2 RTRAF RUNDC3A S100A6 SAMD9 SAMHD1 SART1 SAT2 SCARB2 SCLT1 SEC11A SERF2 SERPING1 SETD5 SHFL SHISA5 SLC12A7 SLC25A1 SLC25A3 SLC25A6 SLC26A11 SLC39A10 SLFN5 SMIM32 SND1 SP100 SP110 SPAG9 SPATC1L SPATS2L SPNS1 SRP9 SRPRA STAT1 STAT2 STMN1 STMN2 STRAP SVIP TAP1 TAP2 TAPBP TCEAL2 TCF25 TDRD7 TENT5A TIA1 TIMM10 TMA7 TMEM140 TMEM62 TMSB10 TNFSF10 TP53INP2 TRAPPC1 TRIM14 TRIM21 TRIM25 TRIM5 TRIM56 TTC3 UBA7 UBE2L6 UBE4B UBL3 UFC1 UNC93B1 UQCRB USF2 USP18 USP34 VWA5B2 WDR13 ZC3HAV1 ZCCHC2 ZNF189 ZNFX1
Column: media-3.xlsx-Sheet1-δ_cells_MDA5_627_-_Ctrl_vs_IFNa_24_h

Genes (250): ACTB ACTG1 ADAR AGO2 AGRN AHCY ALKBH7 ANAPC11 ANKFY1 APOL2 APOL6 ARHGEF10L ARL6IP4 ASS1 ATP5F1B ATP5F1E ATP5MC2 ATP5ME ATP5MG ATP6V0B ATP6V1H ATRAID B2M BST2 BTN3A2 C12orf57 C1QL1 CAMK2N1 CASTOR2 CBX6 CCDC8 CCNB1IP1 CD63 CERK CHGB CHPF CIRBP CKB CLSTN3 CMPK2 CMTM4 CNP COX17 COX4I1 COX7A2 COX7A2L CPE CPNE1 CST3 CSTB DDR1 DDX60 DDX60L DNAJA1 DNPEP DPYSL2 DSTN DTX3L EEF1B2 EEF1G EEF2 EIF1 EIF1B EIF2AK2 EIF3F EIF3H EIF3L EIF4A2 EIF4B ENO2 EPSTI1 ERO1A ESD FARP1 FASN FITM2 GABARAP GCG GNB2 GPX4 GRINA GRIPAP1 GTPBP1 H1-0 H3-3A HADHA HAX1 HDAC5 HELZ2 HERC5 HERC6 HINT1 HSD17B14 HSP90AB1 HSPA8 HSPD1 HTRA1 IDS IFI16 IFI27 IFI30 IFI35 IFI44 IFI44L IFI6 IFIH1 IFIT1 IFIT2 IFIT3 IFIT5 IRF9 ISG15 LAP3 LGALS3BP LMAN1 LONRF2 LY6E MAGED1 MANBA MAP2 MAPK8IP2 MDK MIF MOV10 MT-ATP6 MT-CO1 MT-CO3 MT-CYB MT-ND3 MT-ND4 MTCH1 MTCH2 MTURN MUL1 MX1 MYD88 MYL6B MYO18A NAPA NCOA4 NDST1 NDUFA13 NDUFA2 NDUFAF8 NHP2 NOP53 NPC2 NSA2 NT5DC2 OAS1 OAS3 OAZ1 OGFR OPTN PAPSS2 PARP10 PARP12 PARP14 PARP9 PCGF3 PFDN5 PHF11 PHPT1 PLSCR1 PML PNPT1 PNRC1 POLR1D PPM1K PRAF2 PRDX2 PRKAR2A PRKD2 PSAP PSMB5 PSMB8 PSMB9 PSME1 QARS1 RAB3B RAB4A RABGAP1L RABGGTB RCAN2 RIGI RNASEK RNF213 RSAD2 S100A6 SAMD9 SAMHD1 SAT2 SCARB2 SCGN SEC11A SH3YL1 SHFL SHISA5 SLC12A7 SLC7A2 SLFN5 SMIM32 SOS2 SP100 SP110 SPATS2L STAT1 STAT2 SYT7 TAP1 TAP2 TAPBP TDRD7 TENT5A TIMM10 TIMP1 TMA7 TMEM181 TMEM256 TNFSF10 TOM1L1 TOMM20 TOMM7 TRAPPC9 TRIM14 TRIM21 TRIM25 TRIM5 TRIM56 TXNL4A UBA52 UBA7 UBE2L6 UBL3 UFC1 UNC93B1 UQCRB USF2 USP18 VAT1 VIM VKORC1 VWA5B2 WFDC2 WSB2 XKR7 YWHAQ ZC3HAV1 ZNF638 ZSCAN18
Column: media-3.xlsx-Sheet1-δ_cells_MDA5_627_-_Ctrl_vs_IFNa_48_h

Genes (80): ABHD16A ACTG1 AKAP11 AMPD2 AREL1 ARPP19 ATP5MC2 ATP6V1G1 BCAM BEX2 BLTP2 BUB3 C19orf53 CALCOCO2 CAMK2N1 CD81 CD99 CIC COL6A2 COMMD7 COX4I1 CYSTM1 DNAJC5 DUSP3 ESYT1 F10 FBXO2 FUS GRIPAP1 GTF2A2 H2AJ HEPACAM2 HEXB HSP90AB1 HUWE1 IARS2 IDI1 ISCU JAZF1 JUP KIF12 KRT18 MCF2L MCOLN3 MMP24OS MT-CO2 MVD NDUFC2 NOL7 NONO NRSN2 OTUB1 OTUD5 PATZ1 PEMT PGF PHF6 PROSER3 PSIP1 PSMF1 RNF208 RNH1 ROCK1 RTRAF SEPHS2 SERF2 SERPINF2 SEZ6L SLC3A2 SPCS1 SRP9 SRPRA TATDN2 WDFY3 XBP1 ZC3H15 ZDHHC5 ZFAND1 ZNF638 ZNF821
Column: media-3.xlsx-Sheet1-δ_cells_MDA5_627_-_Ctrl_vs_poly_I_C_24_h

Genes (141): ACTB ACTR10 ALCAM ALDH1A1 AMPD2 ANAPC13 ARHGAP35 ARHGEF7 ARL6IP4 ATP5MG ATP6AP2 ATP6V0B ATP6V0E1 BEX1 BEX3 BEX4 BTBD1 BTG2 C12orf75 CALM1 CALM2 CCNG1 CCNL2 CD164 CD24 CD63 CDH1 CLSTN3 CLU COX4I1 COX6C CPNE3 DPH3 EIF1B EIF3H EIF4A2 EMC7 ENO2 ENOPH1 EPCAM EPM2AIP1 ERLEC1 ESD EXOSC4 FOS GABARAP GCLM GIPR GNAI2 GOLPH3 GRIPAP1 HADHB HINT1 HIPK3 HNRNPK HSP90B1 HSPA8 HSPD1 JUND KRTCAP2 LAMP2 LDHB LENG8 LINGO1 LIPA LTAP1 LUC7L MAL2 MANBA MANSC1 MAPK3 MICOS10 MIF MMGT1 MT-ATP6 MT-CO1 MT-CYB MT-ND3 MT-ND4 NCKAP1 NDFIP1 NDUFA5 NPC2 NRSN2 OAZ1 PCSK1N PDIA3 PFN2 PLS3 PNISR PPIB PRDX4 PRKAR1A PSIP1 PSMB1 PSMC3 PSMD10 PTMS PTPRN2 QPCT RABGGTB RAP1A RCN1 RGL3 RGS4 RNF11 RNF7 SC5D SCAF1 SCARB2 SCD SDHB SEC11C SERF2 SF3B5 SLC25A5 SLC29A1 SLC39A14 SNX3 SPCS1 SPG7 SRP9 SSR3 STMP1 TCEAL2 TM9SF3 TOMM5 TSPAN7 TSPYL1 TTLL3 TUBA1B TXNDC17 UBE2D3 UBE2R2 UBL3 UQCRFS1 USP8 VAPA WSB1 XBP1 ZNF638
Column: media-3.xlsx-Sheet1-δ_cells_MDA5_627_-_Ctrl_vs_poly_I_C_48_h

Genes (53): ACTG1 ARGLU1 ATP5F1B B2M CALCOCO2 CCNL2 CD63 CHD4 COA3 COPG1 COX7A2 DBNL FBXW7 FUNDC1 FUS GHITM GINM1 HSD17B4 KDELR1 KIF12 LENG8 LLGL2 LMAN1 LSM7 MAB21L4 MAGEF1 MIF MT-CO1 MT-ND1 MT-ND4 MT-ND6 MTCL3 NDFIP1 NONO PATJ PCGF3 PI4KA PRDX4 PRKAR1A PRPS1 PSAP PSIP1 PSMB4 RGL2 RSRP1 RTRAF SCAMP2 SPCS1 SPOPL SRM SRPRA TERF2IP TIMP1
Column: media-3.xlsx-Sheet1-δ_cells_MDA5_627_-_Ctrl_vs_CVB3_24_h

Genes (128): ACTB ADAM10 AKIRIN1 ALCAM AMIGO2 AMPD2 ANAPC13 APP ARHGEF10L ARID3A ARL6IP4 ATP2A3 ATP6AP2 ATP6V1A ATRNL1 BEX1 BEX3 BTF3L4 C12orf75 C18orf32 CANX CCT6A CDH2 CEBPZOS CPE CUL3 CXXC5 CYP51A1 DDX3X DDX6 EIF1 EIF1B EIF2S3 EIF3L EIF4A2 EIF6 ELL2 ENO2 EPCAM ERLEC1 ESD FBXO7 FOXP4 GABRB3 GNS GOLGA7 GOLM2 GPBAR1 GRIPAP1 HADHB HMGCR HNRNPA2B1 HSP90AA1 HSP90B1 HSPA1B HSPD1 HSPH1 IFNAR1 ITFG1 KIDINS220 KIF12 KIF5B LINGO1 LRIF1 LTAP1 MAGEH1 MAL2 MAN2A1 MAPK1 MAPK6 MEST MGAT4A MIMS2 MMGT1 MT-ND4 MUL1 NCKAP1 NDUFA5 NRXN1 NUCB2 NUS1 OAZ1 PCGF5 PCSK1N PDIA3 PFN2 PGRMC2 PHLDB3 PJA2 PPDPF PPIB PPIG PPP3R1 PRAF2 PSAP PSMD10 RABGGTB RCN1 REEP5 RLIM RNF11 RNF7 SCCPDH SCD SCFD1 SCG3 SENP6 SLC25A5 SLC39A11 SMIM10L2B SNX3 SPG21 SYTL1 TAF7 TCTN1 TM9SF2 TMA7 TRIR TSPAN3 TUBA1B TUSC3 UBE2D3 UBE2R2 UBL3 UFM1 USP9X XBP1 YTHDF3
Column: media-3.xlsx-Sheet1-δ_cells_MDA5_627_-_Ctrl_vs_CVB3_48_h; media-3.xlsx-Sheet1-EC_cells_1_MDA5_627_-_Ctrl_vs_CVB3_48_h

Genes (926): AACS ABAT ABCA2 ABCA3 ABHD16A ABL1 ACACA ACADVL ACHE ACLY ACOXL ACP2 ACTB ACTG1 ACTL6B ACTR1B ADAMTS9 ADAR ADCY1 ADCY2 ADGRA3 ADGRL1 AGAP1 AGO1 AGO2 AGRN AGTRAP AHCY AHI1 AKT1S1 AKT3 ALKBH5 AMPD2 ANAPC15 ANAPC5 ANKFY1 ANKLE2 ANKS4B ANXA6 APMAP APOBEC3F APOL2 APOL6 APPL1 ARB2A ARFGAP1 ARFGEF2 ARHGAP24 ARHGEF10L ARHGEF18 ARL3 ARL6IP4 ARL8A ARLN ARMCX1 ARPC1B ARRDC3 ASB1 ASPHD1 ASPNAT ASS1 ATOX1 ATP5F1D ATP5IF1 ATP5MC2 ATP5ME ATP5MG ATP5PB ATP6V0E1 ATP6V1A ATP6V1H ATP9A ATRNL1 ATXN2 ATXN7L3B AZI2 B2M B3GAT1 BAG1 BAG6 BCAS4 BCAT2 BLTP2 BMF BRD4 BRD9 BRI3 BRI3BP BRINP3 BRPF3 BST2 BTN2A1 BTN3A1 BTN3A2 BUB3 C11orf68 C12orf57 C19orf53 C1QL1 C1orf122 C3orf52 C4orf33 C6orf62 CACNA1G CADM3 CADPS CALCOCO2 CALD1 CALM3 CALR CAMK2N1 CAMTA1 CAPN2 CARHSP1 CASC3 CASK CBLN1 CBR1 CBX5 CBX6 CCDC107 CCDC149 CCDC167 CCDC174 CCDC69 CCKBR CCNB1IP1 CCNI CCNY CD164 CD63 CD68 CD74 CD82 CDC42BPB CDCP1 CDH1 CDH4 CDK16 CDK18 CDS2 CEACAM1 CEBPZ CERK CERS2 CFB CGN CHD3 CHLSN CHMP2A CHMP3 CHMP4B CHMP5 CHP1 CHPF CHRNB2 CIRBP CKB CLCN3 CLCN5 CLCN7 CLDN3 CLINT1 CLIP3 CLN3 CLN8 CMPK2 CMTM4 CMTR1 CNOT11 CNP CNPPD1 CNTN1 COL4A5 COL5A2 COMMD6 COMTD1 COPE CORO7 COX10 COX17 COX7A2 COX7A2L COX8A CPE CPEB4 CPQ CREB1 CRELD1 CRIP2 CRMP1 CRTC1 CTSA CTSB CTSD CTSL CTXN1 CUL3 CXorf38 CYB5R2 DAB2IP DAGLA DCAF7 DCDC1 DCP1A DCTN1 DCX DDB1 DDIT3 DDX24 DDX46 DDX60 DDX60L DEDD DEPTOR DICER1 DIP2C DIPK2A DLG4 DLL3 DNAJA1 DNAJB2 DNASE2 DNPEP DNPH1 DPF2 DPH5 DPYSL2 DRAP1 DST DSTN DTX3L DYNC1H1 DYNC1I1 DYNLRB1 ECE1 EDIL3 EEF1A2 EEF1B2 EEF1G EEF2 EHMT2 EI24 EID1 EIF1B EIF2AK2 EIF3A EIF3F EIF3K EIF3L EIF4A2 EIF4B EIF4EBP2 ELF1 ELL2 EML2 ENO1 ENPP2 ENSA ENTPD6 EPCAM EPHX1 EPN1 EPSTI1 ERAP1 ETV6 EVA1B EVL EXOSC4 FAM3C FARP1 FASN FAXDC2 FBXO2 FBXO6 FCGRT FGF12 FGF13 FGFR1 FHIP2B FIS1 FKBP1B FLYWCH2 FMR1 FOCAD FOXP4 FTH1 G3BP2 G6PD GABARAP GABBR2 GABRB3 GALNT1 GALNT13 GAMT GATAD2B GBA1 GCNT1 GCNT3 GFPT1 GGA2 GLRX5 GNAQ GNB1 GNG10 GNG12 GNG2 GNG4 GNS GOLGA3 GOLM1 GPAA1 GPAT4 GPC1 GPD2 GPI GPR142 GPR180 GPX4 GRINA GRN GSDMD GSK3A GTPBP1 GTPBP2 GUK1 GYG2 H1-0 H1-10 H2BC21 H3-3A HABP4 HADHA HAGH HBS1L HCN2 HDAC11 HDGFL3 HDLBP HECTD4 HELZ2 HEPH HERC2 HERC5 HERC6 HES1 HES4 HEXA HEXB HEXD HEXIM1 HIPK2 HMGN3 HNF4A HNRNPAB HNRNPUL1 HOOK1 HS6ST3 HSD17B14 HSH2D HSP90B1 HSPA5 HSPA8 HSPD1 HSPE1 HTATIP2 HTRA1 HUWE1 HYAL2 IARS2 IDI1 IDS IFI16 IFI27 IFI30 IFI35 IFI44 IFI44L IFI6 IFIH1 IFIT1 IFIT2 IFIT3 IFIT5 IFITM3 IGF2R IGSF21 IGSF8 IL17RC ILRUN IMMT INO80 INPP5A INTS3 IP6K1 IRAK1 IRF2BPL IRF7 IRF9 IRGQ ISG15 ISG20 ITGA3 ITM2B ITM2C JUN JUNB KCNK5 KCNMA1 KCNS3 KCTD5 KDM2A KIAA0513 KIAA1217 KIF12 KIF19 KIF1A KIF5C KLHL2 KLHL36 KRT7 KSR1 LAMP2 LAMTOR4 LAP3 LAPTM4A LEPROTL1 LGALS3BP LGMN LIMA1 LIMD1 LIN54 LMX1B LNPEP LRCH2 LRP11 LRP1B LRP3 LRPAP1 LRRC41 LSM4 LY6E M6PR MACF1 MACROD1 MACROH2A2 MAFB MAGED1 MAGEL2 MANF MANSC1 MAP1B MAP1LC3A MAP2K2 MAP2K6 MAP6 MAPK13 MAPK3 MAPK4 MAPK8IP2 MARCKSL1 MATCAP1 MAVS MAX MCRIP1 MDH2 MDK MED13 MED29 MEGF8 METRN MGAT4B MGLL MGST3 MICAL1 MICOS13 MIF MLLT3 MLLT6 MLST8 MME MMP24OS MOV10 MPC1 MROH1 MT-ATP6 MT-CYB MT-ND4 MTA1 MTCH1 MTCL3 MTSS2 MVB12B MVD MX1 MX2 MYD88 MYDGF MYEF2 MYL6B N4BP1 N4BP2 NADK NAPA NAV1 NBAS NBEA NCBP2AS2 NCS1 NCSTN NDFIP1 NDUFA13 NDUFA2 NDUFAB1 NDUFAF8 NDUFB6 NDUFB8 NDUFC1 NDUFC2 NDUFV1 NECTIN2 NEDD8 NETO1 NEU1 NFE2L1 NHEJ1 NHERF1 NINJ1 NKIRAS2 NLGN2 NLRC5 NME2 NME3 NME4 NMT1 NONO NOP53 NPC2 NPDC1 NPLOC4 NRCAM NRXN1 NSA2 NSD1 NSMCE3 NSMF NT5C3A NT5DC2 NUCB1 NUDT3 OAS1 OAS2 OAS3 OAZ1 OAZ2 OCLN OGFR OLFML3 OPTN ORAI2 ORMDL3 OS9 OXCT1 PANK3 PAPSS2 PARP10 PARP12 PARP14 PARP6 PARP8 PARP9 PCBD1 PCDH10 PCGF5 PCMTD1 PCSK1N PDIA3 PDXP PEG10 PERP PFDN5 PFN2 PGLS PGPEP1 PGRMC2 PHF1 PHF11 PHF3 PHKA2 PHKB PHLDB3 PHPT1 PIAS4 PIK3AP1 PIK3R2 PITPNM2 PITRM1 PJA2 PKIB PKP4 PLA1A PLAAT4 PLAC8 PLCB4 PLD3 PLIN3 PLPP3 PLSCR1 PLXND1 PML PMVK PNPLA7 PNPT1 PNRC1 POLR2B POLR2L PPIB PPM1K PPP1R15B PPP1R9B PPP2R3B PPP2R5B PPP3CB PPP6R1 PRADC1 PRAF2 PRDX2 PRDX5 PRKACA PRKD2 PRKDC PRMT1 PROCR PROSER3 PRPF38A PRPS2 PRXL2A PSD PSMA3 PSMB10 PSMB8 PSMB9 PSMC3 PSMD11 PSME1 PSMF1 PTBP3 PTK2B PTMS PTOV1 PTPRF PTPRN2 PTPRS PTS PXDC1 PYGO2 QARS1 QKI QPCT RAB11FIP4 RAB13 RAB25 RAB3B RAB3C RAB4A RAB8A RABGAP1L RABGGTB RACK1 RAD23A RBCK1 RBM15B RCAN2 RELCH REPS2 RETREG3 REXO2 RFX3 RFX5 RGL2 RGS2 RIGI RIMS2 RNASE4 RNF11 RNF114 RNF19B RNF213 RNF31 RNF43 RNH1 ROR1 RRBP1 RSAD2 RTN3 RTRAF RUNDC3A RUSC1 S100A11 S100A6 SAFB2 SAMD9 SAMHD1 SAP30BP SART1 SAT2 SCARB2 SCG2 SCLT1 SCNM1 SDK2 SEC11A SEC24C SELENOH SELENOW SERF2 SERPINA10 SERPINB9 SERPING1 SERPINH1 SERTM2 SESN2 SESTD1 SETD5 SEZ6 SFPQ SGMS1 SH3BGRL SHANK2 SHFL SHISA5 SIL1 SIX2 SKI SLC12A7 SLC17A6 SLC22A15 SLC25A1 SLC25A28 SLC25A39 SLC25A6 SLC26A11 SLC29A4 SLC38A7 SLC39A10 SLC43A3 SLC9D1 SLFN5 SMAD3 SMARCD1 SMARCD2 SMG5 SMIM32 SND1 SNRNP27 SNTG1 SNX1 SOCS7 SOD2 SORCS2 SP100 SP110 SPAG9 SPATA13 SPATC1L SPATS2L SPEN SPINT2 SPNS1 SPRED3 SPTBN1 SPTBN2 SQSTM1 SRP9 SRPRA SRSF12 SSBP4 SST ST14 ST6GAL1 STAP2 STARD10 STARD5 STAT1 STAT2 STAT3 STC1 STMN1 STMN2 STMP1 STRAP STRBP STUB1 SUSD6 SWI5 SYAP1 SYNE2 SYNRG TAF6 TAGLN3 TAP1 TAP2 TAPBP TARBP1 TBC1D16 TBCC TCEAL2 TCF25 TDRD7 TENM1 TENT5A TFE3 TICAM1 TIMM10 TIMM13 TIMP2 TM9SF1 TM9SF4 TMBIM1 TMED1 TMEM140 TMEM176A TMEM185A TMEM201 TMEM35B TMEM50A TMEM59 TMEM62 TMEM97 TMSB10 TMSB4X TNFSF10 TOM1L2 TOMM20 TOMM7 TP53INP1 TP53INP2 TRAFD1 TRANK1 TRAPPC1 TRAPPC5 TRAPPC9 TRIM14 TRIM21 TRIM22 TRIM25 TRIM26 TRIM34 TRIM5 TRIM56 TSPAN13 TSPAN3 TSPAN33 TSPAN9 TTC3 TTR TUBA1A TUBA4A TUBB2B TUBB3 TUBB4B TUFT1 TXLNA TXNL4A UAP1L1 UBA7 UBE2G2 UBE2I UBE2L6 UBE2QL1 UBE4B UBL3 UBTD2 UBXN1 UBXN6 UFC1 UNC13A UNC93B1 UPF1 UQCRB URI1 USF2 USP18 USP25 USP34 VAMP8 VARS1 VAT1 VCPIP1 VIL1 VIM VMA12 VPS28 VPS37B VSTM2A VWA5B2 WDFY1 WDR13 WDR45B WDR82 WFDC2 WNK3 WSB2 XAB2 XAF1 XKR7 YKT6 YPEL5 YWHAE YWHAZ ZBTB33 ZBTB4 ZBTB42 ZBTB46 ZC3H15 ZC3HAV1 ZCCHC2 ZCCHC24 ZFYVE1 ZNF410 ZNF467 ZNF609 ZNF687 ZNF821 ZNFX1 ZNHIT1
Column: media-3.xlsx-Sheet1-EC_cells_1_MDA5_627_-_Ctrl_vs_IFNa_24_h

Genes (1096): ABHD12 ABHD14B ABHD2 ABL1 ABLIM1 ACACA ACAT2 ACP2 ACTB ACTG1 ACTR1B ADA2 ADAR ADCY1 ADIPOR1 AFF4 AGFG1 AGPAT1 AGRN AGTRAP AHCY AKR7A2 AKT1S1 AKT3 ALDH2 ALDOC ANAPC11 ANAPC15 ANAPC5 ANKFY1 ANKRD11 ANXA5 AP1M2 AP2A1 AP3B1 APBB1 APEH APLP1 APLP2 APOBEC3F APOL2 APOL6 APPL1 APRT ARB2A ARF5 ARFGEF3 ARHGAP24 ARHGAP5 ARHGEF10L ARL3 ARL6IP4 ARPC1B ARPP19 ARRDC3 ASB1 ASH1L ASPHD1 ASS1 ATP1B2 ATP5F1B ATP5F1D ATP5F1E ATP5MC1 ATP5MC2 ATP5MC3 ATP5ME ATP5MG ATP6AP2 ATP6V0B ATP6V0C ATP6V0D1 ATP6V1A ATP6V1B2 ATP6V1F ATP6V1H ATP9A ATRAID ATRNL1 AURKAIP1 AUTS2 AZI2 AZIN1 B2M B3GAT1 BAD BAG1 BAK1 BAZ2B BBLN BBX BCAS2 BCAS4 BCL2L1 BCL7B BCR BECN1 BEX3 BICDL1 BIN1 BLOC1S1 BLZF1 BMAL2 BMI1 BPNT2 BRD1 BRD10 BRD2 BRD4 BRINP3 BRMS1 BRPF3 BRSK1 BSG BST2 BTBD7 BTG2 BTN3A2 BUB3 C12orf57 C1QL1 C1orf122 C21orf58 C4orf33 CACNA1G CAMK2N1 CAPN1 CAPZB CARHSP1 CARM1 CASK CASTOR2 CBLN1 CBR1 CBX5 CBX6 CCDC149 CCDC167 CCDC50 CCDC9 CCND2 CCNI CCNY CCSER2 CCT4 CCT5 CD151 CD2AP CD59 CD63 CD68 CD74 CD99L2 CDK16 CDKN1A CDKN1C CDKN2D CEACAM1 CEBPG CEMIP2 CEP350 CERK CERS4 CFL1 CGN CHCHD5 CHD6 CHGA CHLSN CHMP2A CHMP3 CHMP4B CHMP5 CHMP6 CHP1 CHPF CHRNB2 CIB1 CIRBP CKB CLCN5 CLCN7 CLIC1 CLN3 CLTA CLU CMPK2 CMTM4 CMTR1 CNIH1 CNIH2 CNP CNPY3 CNTN1 CNTNAP2 COA3 COL4A5 COL4A6 COL5A2 COL6A1 COMMD6 COMTD1 COPB2 COPS6 CORO7 COX16 COX17 COX4I1 COX5B COX6C COX7A2 COX7A2L COX7C COX8A CPD CPE CREBL2 CRIP2 CRK CSDE1 CSTB CTDSPL CTNNBIP1 CTSA CTSD CUTA CWF19L2 CXCL12 CXorf38 CYBA CYFIP2 CYSTM1 CYTH1 DAB1 DAB2IP DAGLA DBI DCAF15 DCP1A DCTN2 DCTN3 DCX DCXR DDB1 DDR1 DDX24 DDX5 DDX60 DDX60L DHRS2 DIDO1 DLG4 DNAJA3 DNAJC11 DNPEP DPYSL2 DSTN DTX3L DUSP23 DUT DVL3 DYNC1H1 DYNC1LI2 DYNLRB1 ECE1 EDEM2 EDIL3 EEF1B2 EEF1G EEF2 EEIG1 EGR1 EI24 EIF1 EIF1B EIF2AK2 EIF3A EIF3F EIF3H EIF3L EIF4A2 EIF4B EIF4EBP2 EIF4G2 ELOB EMC3 EMC7 ENO1 ENO2 ENSA ENTPD6 EP300 EPN1 EPS15L1 EPSTI1 ERAP1 ERGIC3 ERICH5 ERLN ERO1A ESD ESF1 ETNK1 ETV6 EVA1B EXOSC6 EXT1 FAF1 FAM181B FAM50A FAM89B FAR1 FARP1 FASN FBRS FBRSL1 FBXO41 FBXO42 FBXO6 FBXW5 FDFT1 FDPS FEV FITM2 FKBP4 FKBP8 FLNB FLYWCH2 FNIP2 FOCAD FOS FOXA1 FOXP1 FOXP4 FTH1 FTL FXYD6 FZR1 GABARAP GABBR2 GABRB3 GALNT14 GCG GCH1 GCHFR GCNT1 GDAP1L1 GDI1 GGA2 GHITM GLRX5 GLUD1 GLUL GNAQ GNB1 GNB2 GNG10 GNG12 GNG2 GNG4 GNL3L GOPC GPAA1 GPAT4 GPBP1 GPC3 GPI GPR107 GPX3 GPX4 GRAMD1A GRAMD4 GRINA GRIPAP1 GRN GSDMD GTF2F1 GTPBP1 GTPBP2 GUK1 GYG2 H1-0 H2AJ H2AZ1 H2BC21 H3-3A HADHA HAGH HDAC1 HDAC11 HDAC5 HDLBP HELZ2 HERC5 HERC6 HEXB HEXIM1 HIGD2A HINT1 HIPK2 HIRA HMG20A HMGCR HMGN3 HNF4A HNRNPUL1 HOOK1 HOPX HPN HS3ST4 HSBP1 HSD17B14 HSF1 HSH2D HSP90AB1 HSPA1B HSPA8 HTATSF1 HTRA1 HUWE1 HYI ID1 IDS IFI16 IFI27 IFI30 IFI35 IFI44 IFI44L IFI6 IFIH1 IFIT1 IFIT2 IFIT3 IFIT5 IFITM3 IGF2R INA INPP4A INPP5A INSM1 INSR INTS7 IP6K1 IRF2BPL IRF7 IRF9 IRGQ IRX1 ISG15 ISG20 ISY1 ITGA3 ITGAV ITM2C ITPKC IWS1 JARID2 JUN JUNB JUND JUP KANSL1 KANSL3 KCNA4 KCNH2 KCNK5 KCNS3 KCTD13 KCTD16 KDM2A KDM5B KDM5C KIAA0040 KIAA1191 KIAA1217 KIF12 KIF19 KIF5C KLHDC8B KLHL2 KMT5B KRT7 KTN1 LAMTOR4 LAP3 LCORL LDOC1 LEMD2 LENG8 LGALS3BP LGMN LIMD1 LINGO1 LLGL2 LMX1B LONRF2 LPCAT1 LRCH2 LRCH4 LRIG3 LRP11 LRPAP1 LRRC41 LSAMP LSM10 LSM4 LSM7 LSR LY6E LY6H MACF1 MAD2L1BP MAGED1 MAGED2 MANEAL MAP1B MAP1LC3A MAP2K7 MAP3K10 MAPK1IP1L MAPK3 MAPK8IP1 MAPK8IP2 MARCKSL1 MAVS MAX MCC MDH2 MDK MDM4 MED1 MED8 MEGF8 METRN MFAP4 MGAT4B MGST3 MIA3 MICOS10 MICOS13 MIEN1 MIF MIPOL1 MLLT3 MLLT6 MMP24OS MOV10 MPC1 MPC2 MPRIP MRTFB MT-ATP6 MT-CO1 MT-CO2 MT-CO3 MT-CYB MT-ND2 MT-ND3 MT-ND4 MT-ND4L MT-ND5 MTA1 MTCH1 MTCH2 MTCL3 MTDH MTSS1 MTSS2 MUL1 MVB12B MVD MX1 MYADM MYD88 MYDGF MYG1 MYL6 MYL6B MYO18A MYO5A MYRF N4BP1 N4BP2L2 NAA38 NAPA NAXE NBN NCKAP5L NCOA1 NCOA4 NCSTN NDN NDST1 NDUFA11 NDUFA13 NDUFA2 NDUFA3 NDUFA7 NDUFAB1 NDUFAF8 NDUFB10 NDUFB11 NDUFB5 NDUFB6 NDUFB7 NDUFC2 NDUFS5 NDUFS7 NEDD8 NENF NETO1 NEURL1 NEUROD1 NFATC4 NFKBIZ NGDN NGRN NHERF1 NHP2 NHSL3 NICOL1 NIPSNAP1 NME3 NMT1 NOP53 NPDC1 NPLOC4 NRSN2 NSA2 NSD1 NT5C3A NT5DC2 NUDCD3 NUDT16L1 NUMA1 NYNRIN OAS1 OAS3 OAZ1 OAZ2 OGFR OLFML3 OPTN ORAI2 OS9 OST4 OXCT1 P3H3 P4HTM PAIP2B PALM2AKAP2 PAM PAPSS2 PARK7 PARM1 PARP10 PARP12 PARP14 PARP9 PARVA PARVB PBX2 PBXIP1 PCBD1 PCDH17 PCGF3 PCSK1 PCSK1N PCSK2 PCYOX1 PDE4D PDIA3 PDLIM4 PEG10 PFDN5 PFDN6 PFKP PFN2 PGD PGLS PHF12 PHF2 PHF6 PHKB PHPT1 PI4KB PIK3AP1 PIN1 PITPNM2 PITX2 PKD2 PKIB PKIG PKM PLA1A PLA2G12A PLCG1 PLD3 PLEKHA6 PLS3 PLSCR1 PLXDC2 PLXNA1 PLXND1 PML PMVK PNPT1 PNRC1 PNRC2 POGK POLD2 POLD4 POLR1D POLR2G POLR2I POLR2L POM121 PPM1K PPP1R15B PPP1R37 PPP2R5B PPT1 PRAG1 PRDX2 PRDX4 PRDX5 PRKACA PRKAR1A PRKAR2A PRKD2 PRMT1 PROX1 PRPF40A PRPS1 PRRG2 PRXL2A PSAP PSD PSD4 PSMB1 PSMB10 PSMB5 PSMB8 PSMB9 PSMC4 PSME1 PTBP3 PTOV1 PTPRN2 PTPRS PYCR1 PYGO2 QARS1 QDPR QPRT RAB13 RAB1B RAB3B RAB3C RAB5B RAB8A RABEP1 RABGAP1L RABGGTB RABL6 RACK1 RAMP1 RANBP3 RANGRF RAP1GAP2 RAVER1 RBFOX2 RBM10 RBM17 RBM33 RBP1 RCAN2 RCBTB1 REEP1 REEP5 RENBP RERE RETREG1 REXO2 RFFL RFX3 RFX6 RGL2 RGS2 RHOA RHOC RIGI RIMKLB RIPK1 RNASE4 RNASEH2C RNASEK RNF11 RNF146 RNF19B RNF213 RNF31 RNF4 RNF40 RNF43 RNPS1 ROMO1 RSAD1 RSAD2 RTF1 RTL8C RTN3 RUNDC3A RUSF1 RYR1 S100A10 S100A13 S100A6 SACK1F SAMD9 SAMHD1 SAP18 SAP30L SAR1B SAT2 SBF1 SCAMP2 SCAND1 SCARB2 SCD SCG5 SCGN SCLT1 SCP2 SDK2 SEC11A SEC23IP SELENOH SELENOK SELENOP SELENOW SERF2 SERINC1 SERPINF2 SERPING1 SESN2 SESTD1 SETD1B SEZ6 SEZ6L SEZ6L2 SF3A2 SFXN1 SFXN5 SH3BGRL3 SH3GL3 SHANK2 SHFL SHISA5 SIL1 SIN3A SIX2 SLC12A7 SLC22A17 SLC25A1 SLC25A11 SLC25A13 SLC25A28 SLC25A3 SLC25A39 SLC25A6 SLC35F6 SLC39A7 SLC66A2 SLC7A14 SLC9D1 SLFN5 SLITRK1 SMARCA2 SMARCD1 SMDT1 SMG5 SMIM32 SMS SND1 SNF8 SNX1 SOD2 SORCS2 SORL1 SOS2 SP100 SP110 SP2 SPATA13 SPATC1L SPATS2L SPECC1L SPOCK1 SPRED3 SPTAN1 SPTBN1 SQLE SRCAP SREBF2 SRP9 SRPRA SRRM1 SRSF12 SRSF9 SSRP1 ST14 ST18 STARD3 STARD5 STAT1 STAT2 STC1 STMN1 STMN2 STRAP STUB1 STX1A STXBP2 SUMO2 SUSD4 SYAP1 SYNGAP1 SYNRG SYT13 SYT7 TAGLN2 TAGLN3 TAP1 TAP2 TAPBP TBC1D10B TBC1D16 TBCB TBCC TBL1X TCN2 TDRD7 TENT5A THUMPD1 TICAM1 TIMM10 TIMM13 TIMM17B TIMP1 TIMP2 TLE5 TLN1 TM9SF2 TMA7 TMBIM1 TMCO1 TMED1 TMED3 TMED4 TMED8 TMEM140 TMEM141 TMEM181 TMEM183A TMEM201 TMEM205 TMEM229B TMEM250 TMEM256 TMEM263 TMEM62 TMSB10 TMSB4X TMX4 TNFSF10 TOB1 TOM1L1 TOM1L2 TOMM20 TOMM40L TOMM6 TOMM7 TP53INP2 TPRA1 TPST2 TRAPPC9 TRIM14 TRIM21 TRIM25 TRIM26 TRIM56 TRIP12 TRNP1 TSHZ1 TSHZ2 TSPAN13 TSPAN3 TSPAN7 TSPYL4 TSTD1 TTLL5 TTR TUBA1A TUBA1B TUBA4A TUBB2B TUBB3 TUSC3 TXLNA TXNIP TXNL4A TXNRD1 UBA1 UBA52 UBA6 UBA7 UBE2E2 UBE2L6 UBL3 UBXN2B UCHL1 UCK1 UCP2 UFC1 UNC13A UNC93B1 UNK UQCC1 UQCRB UQCRC1 UQCRQ USF2 USP18 USP25 UTP23 UXT VAT1 VAV2 VEGFA VEGFB VIL1 VIM VPS25 VPS26B VPS28 VPS39 VPS4A VWA1 VWA5B2 WDR13 WDR83OS WFDC2 WIPF2 WNK1 WSB2 XAB2 XIAP XKR7 XRN1 YIPF3 YJU2 YWHAE YWHAQ YY1AP1 ZBTB20 ZBTB4 ZBTB42 ZC3H4 ZCCHC2 ZDHHC2 ZFAND3 ZFP36 ZFP91 ZMAT3 ZMIZ2 ZMYM3 ZNF227 ZNF3 ZNF362 ZNF516 ZNF580 ZNF609 ZNF638 ZNF655 ZNF687 ZNF706 ZNF71 ZNF783 ZNF821 ZNFX1 ZNHIT1 ZSCAN18 ZSCAN9 ZXDC
Column: media-3.xlsx-Sheet1-EC_cells_1_MDA5_627_-_Ctrl_vs_IFNa_48_h

Genes (268): AAGAB ABHD16A ACD ACSF2 ACTG1 ADAR AHCYL2 AKAP11 AMPD2 ANAPC11 ANXA4 ARHGAP5 ARPP19 ASAP1 ASB1 ASS1 ATF7 ATP5F1E ATP5MC2 ATP6V0C ATP6V1G1 ATRX B2M B4GALT4 BASP1 BCAM BEX2 BLTP2 BRD4 BRI3BP BUB3 C19orf53 C1QL1 CADPS CALCOCO2 CALM3 CAMK2N1 CBX6 CCDC107 CCDC14 CCNDBP1 CD59 CD68 CD81 CD99 CDC5L CDCP1 CFL1 CIC CLU CNPY3 COG1 COL6A2 COMMD7 CORO1B COX4I1 COX5B CPEB4 CPQ CTSB CYP27A1 DCAF7 DDB1 DERL1 DHRSX DIP2C DLK1 DNAJC5 DUSP3 EEF2 EIF2B4 EIF3B ELOA EMC7 EPM2AIP1 ERGIC2 ERGIC3 ESYT2 F10 FBXO2 FGD5 FNIP2 FNTA FUS G3BP2 GDI1 GHITM GNAZ GNB1 GNG12 GOLGA5 GRIPAP1 GRSF1 GSTP1 GTF2A2 GTF2F2 H1-2 H2AJ HEPACAM2 HEXB HMGCR HSP90AB1 HTATSF1 HUWE1 IARS2 IDI1 IFRD1 IRAK1 ISCU ITGA3 JAZF1 JUP KANSL1 KIF12 KLHDC10 KMT2B KRT18 LATS1 LLGL2 M6PR MAGED2 MAML1 MAML3 MANSC1 MAP2K2 MAP3K4 MAP7 MAST3 MCF2L MCOLN3 MIDN MMP24OS MT-CO1 MT-CO2 MTCH1 MYBBP1A MYH14 NCK2 NDUFA9 NDUFB11 NDUFC2 NDUFS5 NECAP1 NEU1 NKX6-1 NONO NRSN2 NUTF2 OAZ1 OAZ2 OTUB1 OTUD5 PAN3 PATZ1 PCDH1 PCDHA4 PDZD8 PEX5L PGF PGRMC2 PHF10 PHF6 PI4KA PIGT PITPNA PKDCC PKIB PLCB4 PLCL1 PLP2 PNRC1 PPA2 PRDX6 PROSER3 PSMA4 PSMF1 PTMS RAB7A RABAC1 RABL6 RAD23A RAI1 RAPGEF1 RARA REC8 REEP1 REEP5 RHBDD2 RIMS2 RNF208 RNF44 RNH1 ROCK1 ROMO1 RTRAF SCFD1 SCGN SEC61A1 SEC62 SEPHS2 SERF2 SERINC1 SERPINF2 SERTAD2 SGMS1 SGTA SH3BGRL3 SHROOM2 SKI SLC25A13 SLC3A2 SMG5 SNAPC2 SNRPN SPCS1 SPEN SRCAP SRP9 SRPRA SSBP4 ST6GAL1 STMN1 STRN4 STX1A TAF10 TASOR TATDN2 TBL1X TIGD5 TMED4 TMEM181 TMEM59L TMF1 TMX4 TP53INP2 TPM1 TRAK1 TRPT1 TSPAN3 TSPYL1 TSR3 TTC5 TUBGCP2 UBA52 UBA6 UBE2D3 UBQLN2 UBTF UFC1 UFM1 VAC14 VKORC1 VMP1 WDFY3 WIPF2 WNK1 XBP1 YPEL5 ZBTB7B ZC3H15 ZDHHC5 ZFAND1 ZFHX3 ZNF358 ZNF384 ZNF532 ZNF638 ZNF821
Column: media-3.xlsx-Sheet1-EC_cells_1_MDA5_627_-_Ctrl_vs_poly_I_C_24_h

Genes (506): ABHD10 ACAA1 ACADVL ACBD3 ACSF2 ACTB ACTG1 ACTR1A ADA2 ADAM10 ADAR ADCY2 ADD1 ADGRG4 AKIRIN1 AKT3 AMPD2 ANKRD46 ANXA5 ANXA6 AP1S1 AP2B1 APLP2 APP APPL1 ARF4 ARF6 ARGLU1 ARHGAP24 ARHGAP35 ARHGAP44 ARHGAP5 ARHGEF3 ARL6IP4 ASS1 ATF1 ATF2 ATOX1 ATP5MK ATP6AP2 ATP6V0B ATP6V0E1 ATP6V1A ATP6V1B2 ATP6V1E1 ATP6V1G1 ATP9A ATXN7L3 B2M B4GALT5 BAZ2A BEX1 BEX3 BEX4 BICRAL BIN1 BPNT1 BPNT2 BRK1 BRWD3 BSG BTBD1 BTBD3 BTG2 BTG3 C18orf32 C21orf91 CAB39 CADPS CALM1 CALM2 CAMTA1 CAPNS1 CAPZA1 CARHSP1 CASC3 CASD1 CBLN1 CBX6 CCDC90B CCNL2 CCNY CCT6A CCT8 CD24 CD46 CD59 CD63 CDC50A CDH2 CERKL CERS2 CHCHD7 CHIC2 CHMP5 CISD1 CNBP COL5A2 COMMD7 COX4I1 COX6C COX7A2L CPD CPE CPEB4 CRYBG1 CSDE1 CTBP2 CTSA CYSTM1 DCTN3 DCTN6 DCTPP1 DDX3X DHRS7 DLL3 DNAJA1 DNAJC12 DNMT3A DPH3 DPP10 DSG2 DSP DYNLT3 EEF1A2 EEF2 EGR1 EHMT1 EID2 EIF1 EIF1B EIF2AK1 EIF2S3 EIF3H EIF4A1 EIF4A2 EIF4E EIF4G2 EIF6 ELFN2 ELL2 EMC10 EMD ENO2 ENOPH1 ENPP2 ENPP4 EPCAM EPM2AIP1 EPN1 ERLEC1 ESD ETFA ETNK1 EVL EXOSC4 FADD FAM3C FDFT1 FEZ2 FKBP1B FOS FOXA2 FOXP4 FXR1 FZR1 GABARAP GABPB1 GALNT14 GCG GCLC GLB1 GNAI2 GNG10 GNS GOLM2 GOLPH3 GPBAR1 GPC3 GRIPAP1 GXYLT2 H1-10 H2AJ H2AZ1 HAPSTR1 HCFC1R1 HDGFL3 HINT3 HIPK3 HMGCR HNRNPA2B1 HNRNPK HNRNPU HOPX HSD17B4 HSPA1B HSPA5 HSPA8 HSPA9 HYAL2 IARS2 IDH1 IDI1 IFNAR1 IGFBP2 INA INS INSM1 IRAK1 IRF6 ISCU ITFG1 JUNB JUND KCNJ3 KCTD2 KDELR2 KIF12 KIF5B KLF6 KLHL2 KLHL21 KPNA5 KRT18 KRTCAP2 KTN1 LAMP2 LAPTM4A LENG8 LMX1A LTAP1 LTBP3 LY6H MAL2 MAN2A1 MANSC1 MAP1B MAP2K2 MAP4K4 MAP7D1 MAPK1 MAPK3 MARCHF8 MARCKS MEP1A MEST MGAT4A MGAT4B MID2 MLLT6 MMGT1 MOB1B MOB4 MORF4L2 MPC2 MSH6 MSN MSRA MT-ATP6 MT-CO1 MT-CO3 MT-CYB MT-ND2 MT-ND3 MT-ND4 MT-ND4L MT-ND5 MTCH1 MUL1 MXD1 MYH14 MYO18A NARS1 NCKAP1 NCOA4 NDFIP1 NDUFA1 NDUFA5 NDUFA6 NDUFAB1 NDUFB2 NDUFB3 NDUFB4 NIPAL3 NIPSNAP3A NME3 NPC2 NSF NUDC NUFIP2 OAZ1 OCIAD1 OCLN OCRL PAFAH1B2 PAIP2 PAK1 PAK2 PARM1 PARVB PATZ1 PCBD1 PCMT1 PCSK1N PCYT1A PDCD4 PDCD6 PDHB PDIA3 PDLIM4 PEA15 PFN1 PFN2 PGRMC2 PICALM PITHD1 PJA2 PLA2G12A PLAC8 PLCB4 PLEKHA1 PLS3 PLXNC1 POMP PON2 PPL PPP1CB PPP2R3B PPP3R1 PRKAR1A PRRC2A PSMB1 PSMB5 PSMC3 PSMD10 PSME1 PSME4 PSMF1 PTEN PTMS QPCT RAB10 RAB11A RAB1A RAB25 RAB2A RAB3B RAB3C RABGGTB RAC1 RBFOX2 RBM10 RBM6 RCN1 RELL1 RGS17 RHEB RHOQ RLIM RMC1 RMND5A RNASE4 RNF11 RRAGC RRBP1 RTN3 RTRAF S100A16 SAP18 SBDS SC5D SCAF1 SCARB2 SCCPDH SCG3 SCOC SCP2 SDF4 SDHB SELENOF SERF2 SERINC1 SERPINF2 SESTD1 SF3B5 SFT2D1 SFT2D2 SGPL1 SH3BGRL SIM1 SLC16A2 SLC25A5 SLC25A53 SLC38A1 SLC39A14 SLC39A6 SLC75A1 SMDT1 SMIM30 SNAP25 SNRPB2 SNX12 SNX27 SNX3 SOAT1 SOCS5 SPATA20 SPCS1 SPG21 SPG7 SPHK2 SPIRE1 SRD5A1 SRI SRP9 SSBP3 SST STAC STC1 STIM1 STMN1 STMP1 STOML2 STX7 SYAP1 SYT13 TAB2 TAF13 TBC1D13 TBC1D9B TBL1XR1 TCEAL2 TCEAL8 TFDP1 TGFBR1 TIAL1 TIMM8B TLK2 TM9SF2 TM9SF3 TMA7 TMCO1 TMEM167A TMEM183A TMEM230 TMEM256 TMEM59 TMSB4X TMX4 TOB1 TOMM5 TPD52 TPM1 TPRG1L TRAM1 TSC22D1 TSLIG3A TSPAN3 TSPAN7 TTC3 TUBA1B TUBA1C TUBA4A TUBB3 TUSC3 TXNDC17 UBA2 UBB UBE2D3 UBE2R2 UBE2Z UBL3 UBQLN2 UFC1 UNC119B UQCRC1 UQCRC2 UROS USF2 USP39 USP8 USP9X VAPA VAT1 VDAC1 VIM VLDLR VTA1 VTI1B WASL WBP1 WBP2 WDR82 WSB1 XBP1 YPEL2 YPEL5 YTHDF3 YWHAB ZC3HAV1 ZCCHC2 ZMAT2 ZMAT3 ZMYM5 ZMYND11 ZNF638
Column: media-3.xlsx-Sheet1-EC_cells_1_MDA5_627_-_Ctrl_vs_poly_I_C_48_h

Genes (461): AAK1 AAMP ABHD14A ABL1 ACP2 ACTG1 ACTR1A ACVR1B ADA2 ADD1 ADIPOR1 ADIPOR2 AGO1 AGPAT1 AKAP9 ALDH1A1 AMPD2 ANAPC13 ANAPC15 ANKRD10 ANO9 ANXA5 ANXA6 AP1B1 AP1G2 AP1S1 AP2M1 AP2S1 APLP2 APP ARGLU1 ARHGAP36 ARID3A ARL1 ARL6IP1 ARPP19 ASH1L ASXL1 ATN1 ATOX1 ATP1B2 ATP5F1B ATP5MC2 ATP5ME ATP5MG ATP6V0B ATP6V0D1 ATP6V0E1 ATP6V1G1 ATP6V1H ATRAID B2M BAZ2B BCAP31 BCAR1 BEX1 BEX2 BEX3 BEX4 BRI3 BRK1 BTG2 BUB3 C1QL1 C22orf42 C3orf52 CACFD1 CALB2 CALCOCO2 CALM1 CALM2 CAMK2N1 CAPNS1 CAPRIN2 CCNL1 CCNL2 CD164 CD24 CD59 CD63 CDHR3 CERS2 CFAP20 CFAP410 CFL1 CHD4 CHD7 CHMP1B CHMP5 CIAO2B CIC CIRBP CISD1 CLPTM1L CLU CMIP CNBP CNDP2 CNIH2 COA3 COL4A5 COPA COPG1 COX16 COX5B COX6C COX7A2 COX7C CPE CREBZF CRYL1 CST3 CSTB CXCL14 CYB5R1 CYSTM1 CYTH1 DBNL DCP1A DCX DDOST DIDO1 DNAJC12 DPP7 DYNC1I2 DYRK4 EID1 EIF1B EIF3L EIF4A1 EIF6 ELP5 EMC1 EPS8L2 ERG28 ERGIC2 ETFB ETS2 FADS2 FAM168B FAM199X FBRS FBRSL1 FBXO2 FBXW7 FGF13 FIS1 FMNL2 FOS FOXP4 FUNDC1 FUS FXYD6 GABARAP GALNT1 GANAB GCG GDI1 GET3 GHITM GIPR GLB1 GLG1 GNAI2 GNB2 GPC3 GPS1 GRIA3 GRINA GRIP2 GRIPAP1 GSTM3 GTF2A2 GTF2F2 H2AJ H3-3A HACD3 HECTD4 HINT1 HNRNPA0 HSBP1 HSD17B10 HSD17B4 HSD17B8 HSP90AB1 HSPA4 HSPA8 IDH1 INSM1 IRF6 ISCU ITM2B ITPR3 KALRN KCNJ6 KDELR1 KHDRBS1 KIF12 KMT2D LAMTOR1 LAMTOR2 LENG8 LIPA LLGL2 LMAN1 LRBA LRP5 LSM4 LSM7 LUC7L MAB21L4 MAGED1 MAGED2 MAGEF1 MAGEH1 MAP1B MAP4K3 MARCKS MDH2 MDM4 MED29 MFAP4 MGST3 MIF MINK1 MLLT11 MPC1 MT-CO1 MT-CO2 MT-CO3 MT-CYB MT-ND3 MT-ND4 MT-ND6 MTCH1 MTCL3 MUL1 MYO18A NCOA4 NCOR2 NCSTN NDFIP1 NDUFA1 NDUFA2 NDUFB11 NDUFB7 NDUFB9 NDUFC1 NDUFC2 NEDD8 NFASC NHERF1 NHSL3 NIPSNAP1 NKX2-2 NONO NPC2 NREP NRG1 OST4 PAPOLA PARD3B PARVB PATJ PATZ1 PCBD1 PCED1A PCGF3 PCLO PCNT PCSK1 PCYOX1L PDHX PFDN5 PFN1 PFN2 PGRMC1 PHF2 PI4KA PIK3R2 PILRB PKD1 PKIB PLCB4 PLCXD1 PLD3 PLEKHA6 PLEKHG3 PMF1 PNISR POLR2G POM121 PPP2CA PRAF2 PRAG1 PRDX2 PRDX4 PRDX5 PRKAR1A PRKAR2A PRMT1 PRP4K PRPS1 PRRC2A PRXL2A PSAP PSENEN PSMB1 PSMB2 PSMB4 PSMB6 PSME1 PSMF1 PTBP3 PTMS PTPN6 PTTG1IP QDPR QPCT RAB11A RAB18 RAB1A RAB25 RAB3C RABAC1 RABL6 RAD23A RALGPS1 RASGEF1B RBM6 RDH10 RDH11 RGL2 RGL3 RIMBP2 RNASE4 RNASEK RNF208 RNF7 RNH1 RSRP1 RTN3 RTRAF S100A10 S100A13 SCAF1 SCAMP2 SCARB2 SCG5 SCGN SCP2 SDC4 SEC13 SELENOS SEMA5A SERF2 SERPINF1 SETD5 SF3B5 SH3BGRL SH3PXD2A SKI SLC25A1 SLC25A11 SLC29A1 SLC37A4 SLC39A7 SMDT1 SMPD1 SNRPN SNU13 SOX5 SPAG9 SPCS1 SPG7 SPINT2 SPOCK1 SPOPL SREBF2 SRM SRPRA SSR4 STMN1 STOML2 STX1A STXBP1 SUGP2 SUN2 SYAP1 SYT13 TAPBP TAX1BP3 TBC1D9B TBL1X TCEAL3 TERF2IP TIA1 TIMP1 TM9SF3 TMCO1 TMED10 TMEM176A TMEM205 TMEM208 TMSB10 TNK2 TRAP1 TRAPPC1 TRAPPC4 TRAPPC5 TRIOBP TRPM7 TSPAN13 TSPAN3 TSPAN7 TTC14 TTC3 TTLL3 TTLL5 TTR TUBA1A TUBA1B TUBB2B TUBB3 TUBGCP2 TUT4 UBB UBE2D2 UBE2E2 UBE2E3 UBE2I UBE2Z UNC13A UQCR10 UQCRC1 UQCRQ USF2 USP11 USP34 UVSSA VAMP3 VAT1 VBP1 VGF VPS13A VPS13B VPS13C VPS35 VSTM2A VTA1 WDR45 WDR70 WLS WNK1 WSB1 YWHAZ ZFAND2B ZMIZ2 ZMYND8 ZNF821 ZRANB2
Column: media-3.xlsx-Sheet1-EC_cells_1_MDA5_627_-_Ctrl_vs_CVB3_24_h

Paper: PMC12776413 (part 6 of 14)
